Paper: PMC12513369 (part 4 of 5)
Source: Rummagene, which extracts columns of genes from supplementary tables. Genes are given as human symbols even where the study used another organism, and not in the table's order.

Column: gutjnl-74-6-s004.xlsx-blood-Unnamed_16
Genes (195): MT-CO3, RPL11, ADAM28, RPL38, RPL6, MT-ND4, TMSB10, RPL10, PPM1K, DNAJC10, ERP29, RPL8, RPL17, ZCCHC7, HVCN1, P2RY10, RPL5, PAX5, RPL23, EIF4A2, LY86, RPL18A, RPL30, TCL1A, SP100, COX7C, HINT1, RPS11, RPS13, EBF1, KIAA0040, HLA-DRB1, SPIB, CIITA, TPD52, RPL27A, RPL21, MT-CO2, NPM1, TOMM7, BTG1, FCRL1, RPS21, POU2F2, FCER2, RPS2, PTMA, RPL9, RPL26, SYPL1, CD74, DDX5, MS4A1, RPL19, SUB1, RPL37A, NOP53, SWAP70, MEF2C, HLA-DRB5, RPL32, SP140, GAPT, RPS27A, CD52, RPL23A, RPS5, MT-ND6, CXCR4, UBA52, HLA-DOB, FOXP1, PARP14, RPL13, EIF3E, RPLP0, CD72, RPS17, ISG20, RPL27, SNX2, RPSA, PNISR, RPL14, LSM7, RPS3A, RALGPS2, CLEC2D, EEF1A1, RPS27, CYB561A3, HLA-DMB, RPL15, RPS7, RPL35A, EEF1B2, P2RX5, CD79A, PLEKHA2, RPS25, HLA-DRA, NSA2, SMDT1, RPL12, EEF1G, RPS12, MT-CO1, EEF2, RPS8, BTK, MT-CYB, PCDH9, JCHAIN, EAF2, ATP6V1G1, VPREB3, PLCG2, RPS23, RPS16, RPL28, CD79B, MT-ATP6, POLD4, PLPP5, RACK1, RPS15, RPL39, STX7, MARCHF1, BANK1, RPL41, TCF4, BIRC3, RPL34, HSP90AB1, HNRNPA1, HLA-DPB1, RPS15A, RPL31, RPS19, IKZF3, HLA-DQB1, RPL35, TNFRSF13C, SEC62, RPL13A, RPS4X, HLA-DPA1, FCMR, RPL7, RPL37, RPS10, LIMD2, NACA, HLA-DMA, CD22, PARP1, RPLP2, RPL29, RPS29, RPL10A, RPL24, SP110, SMIM14, RPS18, MDM4, PFDN5, BCL11A, TLR10, RPL22, MT-ND3, IRF8, TXNIP, HLA-DQA1, AFF3, RPL36, ANAPC16, RPL3, RPS20, RPL7A, LTB, RPS3, RPL36A, NIBAN3, RPS26, RPL4, RPS6, FAU, RPL18, MT-ND4L, CD37, PPIA, RPS28, ARHGAP24, RPS24

Column: gutjnl-74-6-s004.xlsx-blood-Unnamed_17
Genes (176): RPL35, RPL36A, RPL5, GIMAP5, RPS14, RPS18, ITGB1, LTB, HINT1, RPL37, RPL10, EEF1A1, NDUFB1, RPL18, TRAT1, RPL31, SLFN5, IL2RG, EVL, RPS27A, CD2, C12orf57, GSTK1, EEF1D, RPS15, BCL11B, RPS13, RPL13, TPT1, CD52, RPS24, EEF1G, RPL41, COX6C, KLRB1, RPL32, SKP1, RPS8, RPL13A, RPL10A, HLA-C, RPS6, RPL4, RPS27, NDUFA3, RPS4X, TRAF3IP3, SRP14, RPL9, PPP2R5C, COX7C, BCL2, RPL28, RPL18A, B2M, TOMM7, LPAR6, TXNIP, NOSIP, RPL36, RPS11, NACA, RPL3, CD27, SLC25A6, RPS28, RORA, ATP5F1E, UBA52, RPS20, RPS5, SRSF5, RPL26, RPL23A, ETS1, RPL7, RPL35A, MT-ND3, RPL11, EEF1B2, COMMD6, RPS3, RPL14, ITGA4, EIF3E, CD3E, RPL34, SUB1, TCF7, SOD1, NPM1, PTMA, CRIP1, RPL12, MT-CYB, CD3G, RPL22, FAU, RPL36AL, RPLP2, IL32, NCOR2, RACK1, SNRPD2, RPS25, RPL8, GPR183, GBP5, ANKRD12, RPS26, MAF, RPS12, RASGRP1, EMP3, CD3D, FLT3LG, GIMAP7, RPS21, SYNE2, RPS7, SPOCK2, APRT, DDX24, OXNAD1, EEF2, GIMAP4, UQCRB, ATP5ME, RPL38, RPL39, RPS16, RPS3A, RCAN3, BTF3, IL7R, LEF1, LEPROTL1, RPL37A, RPS23, RPS15A, PLAAT4, RPL27, TMSB10, RPS17, RPL21, RPL30, RPL27A, RPL7A, INPP4B, LDHB, NME2, RPS10, DDX5, NSA2, RPL29, ITM2A, RPS19, PSME1, RPLP0, RPL17, RPL24, RPL19, RPLP1, RPL15, RPS29, ATP5MK, RPL23, RPL6, MT-ND6, HNRNPA1, LCK, RPSA, HSPA8, CD48, TMA7, TLE5

Column: gutjnl-74-6-s004.xlsx-blood-Unnamed_18
Genes (516): NDUFS6, GYG1, STT3B, PRAM1, RAB31, CAT, RBPJ, PHIP, ENO1, STXBP2, HMGN1, RALB, TPM1, MCM4, RNF168, MAPK14, MIF, RABL6, ZKSCAN1, GBA1, MYH9, DOP1B, PLSCR1, E2F3, IKZF1, APAF1, MSRB3, CD164, HNRNPAB, NIBAN1, MZT2B, AP5B1, NUSAP1, GRN, HIP1, DEFA4, HNRNPA3, MYO1F, ANXA11, CCND2, PLEKHA2, OTULINL, ADGRG3, BAZ1A, GSN, ANTXR2, YY1, RBBP4, MACROH2A1, LYST, LMO4, PIP4P2, TOP2A, IRAK3, FGD4, PPP1CA, ZBTB7A, FUT4, ACTN1, FAR2, ANP32B, ATP2A3, CD82, TOPBP1, RBMS1, PIK3AP1, SPI1, RALBP1, TMPO, CHD7, NHLRC3, HELLS, SMARCA2, PTK2B, RRM2, TCN1, SMG1, LBR, LPGAT1, DNM1L, FAM53C, ATAD2, ZNF770, NIN, SLC15A4, NCF1, MSRB1, RAD21, UGP2, DMXL2, CLSPN, GNAI2, BDP1, BNIP2, XRN1, SRSF10, SERPINA1, PRRC2C, LAMP2, FYB1, TPP1, UBE2J1, FCAR, SURF4, ZYX, INHBA, CMTM6, RAC1, ETF1, CORO2A, DEFA1B, ADSS2, JDP2, SLC71A2, MT-ND1, RNASE2, USP1, SCAF11, TACC1, CYSTM1, EMB, SRSF4, IER3, COL17A1, EIF4EBP2, FLNA, MBD4, ZDHHC3, TOR1AIP1, DDX17, DIAPH2, SFPQ, RBM17, EIF1AX, STOM, HNRNPA2B1, GRK6, EIF3A, CAST, CPEB4, FAM111A, AGTPBP1, ANXA3, SRRM2, AAK1, TPX2, SLK, BAG4, PAK2, ALDH3B1, CNTRL, RBM25, MT-CO2, ATP8A1, SERPINB1, HSD17B12, ARL8B, MIER1, BRCA1, BAZ1B, STAT3, VSTM1, SRSF9, PTMA, CFLAR, SVIP, IFRD1, ALDH2, ORAI2, ACTN4, YBX1, SLC44A1, SET, SPCS3, NCBP3, SYNE1, LYZ, GRK2, CBX3, SLC38A2, DENND3, ATP8B4, SEC63, RHOG, TUBA1B, PKM, HNRNPUL1, SORT1, PPP1R12A, DNMT1, HNRNPM, CEP350, MAP2K3, ALOX5AP, CHI3L1, CYP4F3, RAB13, MS4A3, TYMS, CAP1, ANXA1, UGCG, STMN1, LCN2, H1-4, CANX, INTS6, GAPDH, S100P, LRG1, RGL4, HIF1A, PHF20L1, CD63, METTL9, APP, DUT, SKAP2, TENT5A, HMGB1, YWHAH, TRABD, NAPRT, HSP90B1, RNASE3, AGPS, RIF1, DAZAP2, CD58, PRTN3, H1-0, BASP1, H1-5, HNRNPD, APMAP, ANXA6, RPN1, EIF2S2, H3C4, GNB4, ME2, HMGB2, PTPN22, TSPAN2, KIF1B, PFKFB3, CEBPE, CORO1A, CCDC88B, ERO1A, MAVS, LNPK, MARCKS, NFATC2IP, RNF145, ARPC4, KLF7, CHD4, GCA, TPM3, UBA6, MCM7, CLINT1, ROCK1, PRDM2, MTDH, TRA2B, C6orf62, UQCRFS1, CLEC12A, FAR1, MIS18BP1, SLC75A1, H2AZ2, S100A9, PCLAF, TACC3, HSPD1, EIF4A1, RNF24, RPN2, IER2, RAB21, BST1, RAB11FIP1, PDXK, DNAJC5, PGK1, PNN, SMC1A, GOLGA4, HMGN2, POLR2J3, CSF3R, FUS, CTSD, MMP8, LDHA, MCTP2, H1-3, SERBP1, NCOA7, RAB27A, MGAT4A, GPI, BEX1, GPR160, DHFR, FKBP1A, IDI1, EDEM1, SMC2, MBOAT2, ILF3, LPCAT2, ATP6V0B, PLAC8, MT-ATP8, CYP51A1, EP300, RALGAPA2, KIF5B, ARID3A, HP, TSPO, CYBB, ANP32E, NUFIP2, RRM1, MNDA, FAM107B, NMI, GADD45A, HM13, VAT1, SLC40A1, TNPO1, EHBP1L1, ATP6V0C, HSP90AA1, ABHD5, SLC2A3, PCNA, GABBR1, LNPEP, CEACAM6, PTBP1, TARS1, PRKAA1, ARPC5, MPO, PFN1, NUCKS1, DYNC1H1, SPTLC2, PDE4D, ABCA13, SMC4, TMEM87A, RBMX, ZNF207, SERPINB10, HNRNPH1, BRI3BP, KIF11, SMC3, PGD, SRSF1, SUCO, RUNX1, SLFN13, P4HB, CELF2, RFLNB, ACTB, JAK3, CKAP4, HDGF, SLPI, TUBB, CDCA7L, CPNE3, PRDX5, HNRNPU, ELANE, MT-ND4L, PIK3CB, POLE, LIN7A, PRKDC, NSD2, GCLM, RNASEH2B, KPNB1, CCND3, ACTR3, BRCA2, TKT, CEACAM1, SUZ12, ATP11B, SH3KBP1, ARHGAP4, NCAPD2, ACTR2, MGST1, RRBP1, TESC, PLCG2, RBM3, AIG1, EDEM3, MKI67, DEFA1, SNX3, TGOLN2, FNDC3B, BAZ2B, RSBN1, LTF, IRS2, GMCL1, SYK, UBXN4, HP1BP3, SRSF2, CAPZB, RNASEH2C, MCEMP1, FSTL3, HSPA5, NSUN5, CCNL1, CD59, CENPF, RIOK3, LMNB1, CLEC5A, PSTPIP1, RTN4, STXBP5, WSB1, NFKBID, H3C2, PDS5B, H4C3, CITED2, ARFGEF1, B4GALT5, IL17RA, VRK1, BLTP1, ARG1, ROMO1, CCPG1, ERLIN1, CD24, NBEAL2, NASP, TMEM123, GNAI3, NUCB2, DNAJC13, RGCC, BRI3, MED13L, S100A8, JUND, CYBA, RETN, AZU1, ENTPD1, DEFA3, PDZD8, RTN3, H2AC20, CBX5, EIF3J, SLC16A3, BPI, SPN, DACH1, PYGL, DEK, RRAGD, PTPN7, GNB2, SPTBN1, CEACAM8, PGLYRP1, CALM1, GSR, VASP, NCF4, SRGN, FLOT2, FBXO9, CCDC85B, SLC36A4, H1-2, CSTA, ARMH1, ATAD5, LRRFIP1, PAXBP1, TRAPPC5, ARHGDIA, RCOR1, HSPA9, ACSL1, P2RY13, ARL6IP4, MCU, H1-10, IRF2BP2, SRPK1

Column: gutjnl-74-6-s004.xlsx-blood-Unnamed_19
Genes (591): PTAFR, COTL1, UBE2J1, AP1S2, VIM, RNF149, FPR2, SLC2A3, RBM47, KLF6, RIPOR2, CARD16, DOCK2, SCPEP1, S100A9, MEGF9, PRDX1, CYBA, VASP, GADD45B, CD14, TMEM167A, RNF144B, PTPN6, COMMD9, NUP214, PTPRC, CSF3R, ANPEP, YWHAE, AQP9, ACTR2, CST3, SNX10, TNFSF10, GSTP1, FTH1, DUSP6, ITGAX, SELPLG, BLVRA, GM2A, CSTA, LRRK2, PLCG2, IGSF6, IER2, THEMIS2, TAGLN2, TYMP, CAST, HP, CXCL8, SLC38A2, ITGAL, CUX1, UBC, ITGAM, KLF4, AGFG1, BST2, MXD1, EMP3, EFHD2, OSBPL11, IL10RB, DOK3, SFPQ, TNFSF13B, DICER1, S100A11, MAN2B1, VAMP5, MS4A7, FKBP5, MYO1G, GNB2, UQCRC1, MSN, CPPED1, ASAH1, ARHGAP26, CAPNS1, TRA2B, NCF2, SLC2A6, CYP1B1, CTSS, ATP5MF, RELT, ATP6V1F, TKT, GLTP, LGALS9, NXF1, AOAH, PLXNB2, CD33, RNASE6, PTTG1IP, TLR4, GLIPR2, RPS9, CHST15, MGST1, ASAP1, HSP90AA1, RAB11FIP1, WARS1, SGK1, TMEM33, NIBAN1, HNRNPU, ATP6V0D1, LSP1, RILPL2, AIF1, EIF4A1, ALDH2, SAT1, CLU, PAK2, GPCPD1, FPR1, ROCK1, BCL6, BLVRB, LRP1, FOS, CD55, SQOR, TALDO1, RNASE2, USP4, CD93, MEF2A, HMOX1, ATP5ME, SLCO3A1, KCTD12, FKBP15, CDC42, NFE2, H1-10, ADGRE5, ATG3, YME1L1, RNF130, CAPZA2, ASGR1, LST1, ARPC4, TRIM38, CLEC4A, SIRPA, GNB1, FCGRT, ZBTB7A, PTP4A2, DNAJA1, CREB5, GNS, TSPO, CX3CR1, NFAM1, EVI2B, CHMP1B, TIMP1, HSPA1A, MAFB, CTSH, RAB7A, SLC43A2, OSBPL8, PLEKHO2, FCER1G, MX2, TSPAN14, RNASET2, PNRC1, NARS1, SULT1A1, CTSZ, ARF6, CTBP2, MOB3A, ZNF106, MBD2, LILRA2, DDX60L, GDI2, CEBPB, PLAUR, PFDN5, PYCARD, RBPJ, LAPTM5, TREM1, GRINA, DYNLT1, SHTN1, HIF1A, STAT6, JUND, COX6B1, ANXA1, PRKACA, LCP1, LILRB4, PLCB2, MYADM, TLR8, CR1, ZFP36L1, NAGK, ASGR2, PLEK, FYB1, DENND10, CASP1, MT2A, MAPKAPK3, SEC11A, SAMHD1, YWHAB, ZEB2, MPEG1, STAT2, SPI1, OS9, NDUFB1, WAS, FGL2, SLC8A1, TMSB10, ADM, PLIN3, SERP1, RXRA, ATP5F1E, SNX18, JUNB, CFP, CORO1C, BAZ2B, CSGALNACT2, MS4A6A, WSB1, C5AR1, CLIC1, ZFAND5, ADGRE2, TNIP1, LILRA6, LGALS1, LAMTOR2, IL17RA, TPM4, C3AR1, IRF1, TPP1, TNFSF13, RAB5IF, METTL9, ZFHX3, CD53, SNX27, TMEM165, CCDC69, HRH2, GLIPR1, ZDHHC20, TUT7, HSBP1, FBXL5, CCNL1, MVP, LILRB3, F5, BRD2, FTL, CTSB, LRRC25, MYO9B, GLUL, LAPTM4A, ANXA5, PLBD1, IFI16, DYNC1H1, CYTH4, NAIP, SERPINA1, EIF3L, EGR1, IQGAP2, PKM, HADHA, USP3, SPTLC2, SNX2, VNN2, ARRB2, ATP5MJ, RHOQ, TLE3, AKAP13, INTS6, JUN, FGD2, APLP2, FMNL1, CAPN2, PPP1R15A, NABP1, RHOA, RGS2, TPI1, PRELID1, AHR, SLC11A1, SAT2, RNF13, CPVL, CKAP4, LMO2, IRS2, APOBEC3A, MACROH2A1, MBOAT7, HEBP2, RASSF4, BIN2, GBP1, GBP2, TNFAIP2, CD63, LRRFIP1, LY96, GRK3, CCR1, ACSL1, CSTB, IFNGR2, CHP1, DDX3X, KTN1, CD44, STK17B, IER5, LYZ, TGOLN2, CYBB, NFKBIZ, PRR13, MYO1F, ELK3, UBE2D3, TUBA1A, OGFRL1, CNBP, MARCHF1, LACTB, SCO2, LILRA5, IQGAP1, POMP, LAP3, SMAP2, PSME2, ATP6V1A, KLF10, SP110, MOB1A, CRIP1, PARVG, JAML, ATP1A1, CHMP2A, PLP2, CTSA, LTA4H, RNF213, PRKAR1A, SERF2, SDCBP, SH3GLB1, FCGR1A, GRN, PICALM, TET2, SELL, APOBR, EMILIN2, HOOK3, MEFV, POU2F2, KIAA0930, SOD2, CSF1R, XAF1, VCAN, NCF1, CD302, EP300, ANXA2, SLA, ATP6V0B, RHOB, PSME1, CTSD, MGAT1, GNG10, MIDN, MCL1, CD68, SF3B5, KCNE3, TPM3, NAAA, CLIP1, TIMP2, SLC15A3, NFKBIA, HIPK3, FLNA, DIAPH1, TNFRSF1A, NUMB, PSMB3, IFITM2, NOP10, MAP2K3, DOCK8, ARPC5, JMJD1C, PARP9, RAB5C, CD36, WASHC4, HNMT, MCEMP1, YBX1, ADA2, DEK, MAP3K3, ARPC3, ERICH1, TSC22D3, AGTPBP1, NCKAP1L, S100A10, SYK, S100A12, PTPRE, PIK3AP1, COX4I1, SH3BGRL, LMO4, SIRPB1, ZFP36, BRI3, PRMT2IP, EVI2A, NAMPT, CTNNA1, FCGR2A, FGR, PILRA, GAPDH, BOD1L1, RTN4, ATP6V0C, ENO1, S100A4, PSAP, SH3BP2, DPYSL2, PLXDC2, CD300A, PARP14, NLRP12, PLIN2, STXBP2, QKI, GRB2, CDC42EP3, TLR2, IFITM3, DIAPH2, RAB31, PGD, CCDC88A, IFI30, PLEC, PGK1, ADAM10, CREG1, FAM120A, MAP3K1, DBI, PCBP1, CLEC7A, SULF2, STX11, ADAP2, LGALS2, CEBPD, LILRB2, PECAM1, AGTRAP, C1orf162, SPECC1, BACH1, RASSF2, AHNAK, TCIRG1, SHKBP1, CNPY3, PSMA4, PLSCR1, SERINC1, MS4A4A, TYROBP, PAK1, UBE2D1, CALM2, IER3, S100A6, RAB10, APOL6, EIF3A, LGALS3, ZNF385A, ACTB, C19orf38, SLC7A7, VMP1, RBM3, OAS1, DAZAP2, NPC2, TGFBI, TNFRSF1B, ID2, FCN1, CLEC12A, CHD1, RAC1, HCK, VSIR, ACAP2, GAS7, DMXL2, FOSB, SOCS3, RNASEK, GASK1B, BCL2A1, IRAK3, UBE2R2, CAP1, PABPC1, DUSP1, ELOB, TBXAS1, DPYD, LYN, LAMTOR4, RHOG, SKAP2, LILRB1, PPT1, GABARAP, CAPG, HCLS1, ACSL4, SH3BGRL3, EHBP1L1, LILRA1, PLXNC1, MAP4K4, MNDA, MT-ND4L, GNAI2, ITGB2, BLOC1S1, SCIMP, CD300E, MYD88, ZYX

Column: gutjnl-74-6-s004.xlsx-blood-Unnamed_20
Genes (255): RPS13, SSBP2, TFDP2, SPINK2, RPL22L1, SMIM24, PSMA2, MT-CO2, BANF1, SNRPD2, HOPX, RPLP0, AMD1, FIS1, LEPROT, AKR1C3, RPL28, SYPL1, MT-ATP6, HLA-DPA1, TCEAL4, TUBA1A, CD63, MPHOSPH8, GTF2A2, RPL10, ZNF22, CALM2, RPS15A, ATP5F1C, OLA1, PRDX1, SNRPD1, RPL32, RPS7, EIF3E, LGALS1, RPL15, RPL3, CD9, HLA-DRB5, RPL18A, RAB13, COX4I1, PRDX6, TRAPPC1, RPLP1, NACA, PABPN1, LDHB, RPL5, NPM1, RPS12, YWHAE, HSP90AB1, HSP90AA1, NDUFV2, CAT, TPI1, IL1B, ANKRD28, PSMB1, CUTA, ERH, NDUFS4, RPS19, RPS9, S100A10, RPL36, SRSF5, PSMA6, RAN, RSL1D1, ZCRB1, MT-CYB, FAM117A, RPS11, RPL6, RPL23A, EIF3D, RPS23, KDM5B, ZFP36L2, OSTC, RPS6, CDK6, HSPD1, RPL10A, H2AZ1, RPL13A, MYL6B, ENO1, NHP2, TALDO1, EEF1A1, CLNS1A, RPL35A, RPL11, IL18, RPL17, HINT1, MGMT, PNISR, HNRNPA1, H1-3, IMPDH2, RACK1, EEF2, COXFA4, RPL9, SOX4, ARL2, RPL7A, APEX1, HSBP1, ESD, BCL11A, NRIP1, SOD1, ATP5MC2, IFI16, XAF1, ANXA1, PFDN5, RPL26, SERPINB1, EIF3M, WDR83OS, TPT1, RPS4X, RPS10, HLA-DRA, OCIAD2, ATP6V1G1, HMGB1, FXYD5, NDUFC2, FABP5, SNRPE, RPL35, UBB, LUC7L3, RPL4, N4BP2L2, RPS26, STMN1, BEX4, MT-CO3, TRMT112, MLLT3, EEF1B2, NUCB2, RPS3A, RNF7, SERPINB6, SEPTIN11, PSME1, CLIC1, TFPI, SUB1, RPL19, SSB, TAGLN2, RPL30, SUMO2, PRMT1, NASP, MSI2, HNRNPC, SF3B5, RPS14, FUT1, NBDY, SMIM26, PPIA, PARK7, SF3B6, UQCRH, DYNLL1, LAPTM4A, SAP18, RPS17, NUCLEOLIN, RPL7, EIF3K, SSBP1, BEX3, HLA-DPB1, MGST2, NAP1L1, ARL6IP5, MAP7, GMFG, RPL27A, RPS3, RPL31, TXN, RPS5, RPL14, BTF3, ATP5MC3, ST13, TMEM14C, MT-ND4, RPL24, CD34, RPSA, CCT2, GSTP1, PSMB6, H3-3B, MRPS21, SRI, PRDX2, HMGN3, RSL24D1, ATP6V1F, TAF1D, RTRAF, PNN, RPL22, KRTCAP2, UXT, ITM2A, FAU, EEF1G, RPL29, VAMP8, SEPTIN6, UFC1, RPS16, HLA-DMA, POLR1H, RPS8, MACROH2A1, IFI44L, DAD1, ATP5PF, CALCOCO2, RPS25, DRAP1, SRP14, RPS24, SLC25A5, BST2, NDUFB5, RPS27A, ATP5PO, PRKACB, POLR1D, RPS18, FKBP3, ETFB, RPL12, UBE2L6

Column: gutjnl-74-6-s004.xlsx-blood-Unnamed_21
Genes (165): ATP6V1F, FCER1G, RHOA, PSMA4, LAMTOR4, WARS1, FGL2, MNDA, RPL7, COTL1, GABARAP, GNAI2, PTPRC, TYROBP, VAMP8, IFI35, GRN, IFI44L, PKM, NDUFA13, RPS9, NUP214, CPPED1, OAZ1, LY6E, PLBD1, CYBB, AHNAK, RPL19, SNX2, DNAJC15, GSTP1, CAPN2, CD14, BLOC1S1, ATP6V0E1, TPT1, SAMHD1, DDX60L, TNFSF10, PFDN5, DBI, CLIC1, UQCRH, ATP6V0D1, RPS11, SULT1A1, CD68, BLVRA, IFI30, DUSP6, ENO1, CST3, CFL1, KCTD12, SH3BGRL3, CAST, MS4A6A, S100A4, AIF1, STAT2, ACTR2, MX1, ARPC3, LILRB2, ZEB2, CPVL, PSMB3, CD63, SP110, CD36, FTL, ITGB2, BST2, TNFSF13B, LGALS3, TMSB10, SEC11A, NAGK, CTSZ, ANXA2, UBE2L6, EIF2AK2, RPS10, NPC2, SH3BGRL, S100A6, APOBEC3A, LCP1, POU2F2, S100A9, TMEM167A, PSAP, ATP5MC2, LGALS1, RPL29, FCN1, MARCHF1, LYST, IFI44, LYZ, TPI1, MPEG1, IQGAP1, CCDC88A, TIMP1, VSIR, TPM3, LGALS2, GAPDH, ARPC5, SELL, MGST3, RNASEK, H3-3B, S100A11, MACROH2A1, IFITM3, PPIB, S100A10, CTSB, GSTO1, SAT1, ATP5F1C, TNFRSF1B, CAPG, LGALS9, SEC61B, RNF213, MX2, AP1S2, IGSF6, RNF130, VCAN, ATP5MC3, ANXA5, IFI16, OAS2, TKT, CDC42, HIGD2A, LAP3, CTSS, LAPTM5, TALDO1, APLP2, ACTG1, CALM2, CAP1, PARP14, EIF3K, NCF2, RPLP1, CTSH, PRDX1, DPYSL2, SAMD9L, LST1, XAF1, GLIPR1, PSME2, VIM, COX4I1, CSTA, EIF4A1

Column: gutjnl-74-6-s004.xlsx-blood-Unnamed_22
Genes (269): EIF3H, SUMO2, RPL35A, RPL38, IGFBP7, TFDP2, DDAH2, STMN1, PSME1, RPL13A, ST13, LRRC75A, NDUFB5, PRDX6, RPS27, SPINT2, MACROH2A1, RPS5, TUBA1A, MYB, MLLT3, FHL1, FAU, IMPDH2, RPL37A, COMMD6, ATP5MC3, ATP5F1C, DYNLL1, SNRPD2, SF3B6, RPL26, UQCRB, RPS17, LMO2, PPIA, ENO1, RPL3, ALDH1A1, RPL24, RPL5, NCOA7, GSTP1, HLA-DPB1, PCBD1, PFDN5, RPS20, PRDX1, NBDY, IFITM3, SERPINB6, RPLP1, CLEC2B, RPL34, SYPL1, OLA1, RPL36A, RPS12, RPL12, RPS2, RPL35, PNISR, NAP1L1, RALA, RPS4Y1, BEX3, HSPB1, HLA-DPA1, RPL17, NPM1, RPS3A, SOX4, LSM7, RPL22, RPL11, RAB13, APEX1, PNN, RPS7, NFIA, ZNRF1, PEBP1, RPS4X, SEM1, TXN, PRKACB, RPL14, ZFP36L2, RPL7A, BZW2, RPL19, LUC7L3, RPL39, PSIP1, NACA, MYL6B, NPDC1, EID1, VIM, PSMA6, BEX2, LXN, RPS29, LEPROT, RPL23A, TPT1, ANP32B, NSA2, HLA-DMA, RPS19, GUCY1A1, PLCG2, FUT1, RPS23, PPP1R14B, RPL10A, RPS9, BEX4, SOCS2, MMRN1, HINT1, RPL29, MSRB3, SPINK2, RPL8, HNRNPA1, SNRPF, ANKRD28, RPS28, NOP53, SOD1, RACK1, RPL32, HSP90AB1, UQCRH, TMEM14C, UFC1, EEF1G, RPL10, FIS1, NRIP1, RPL4, ATP5MG, ITM2C, GTF2A2, RTRAF, CD74, MGST2, TSC22D1, SET, RPL23, RPL15, RPL18, TCF4, MPG, GAPDH, HMGN3, CLIC1, MIF, EEF1A1, LAPTM4A, MZT2A, RPL6, IL1B, FAM117A, TAF1D, RPS13, CDK6, AKR1C3, LDHB, FXYD5, KRTCAP2, YBX3, RPS27A, RPS14, RPL27A, RPS18, HLA-DRA, EIF3M, RBIS, MSI2, SNRPE, RPL37, SEPTIN11, SERPINB1, LAPTM4B, MEIS1, TAGLN2, BST2, LYL1, VAMP8, HEMGN, RPL36, ZNF22, EIF3D, RSL24D1, SRSF5, NME2, ATP5MC2, COX7C, TRMT112, MRPS21, IQGAP2, GYPC, TFPI, RPS25, RPL13, RPL31, AKR1A1, RPL9, EEF1B2, UXT, HOPX, EEF2, EIF3L, RPS26, PLAGL1, OSTC, CFAP68, RPS24, ETV6, RPL27, EIF3F, SMIM26, ANGPT1, CD99, RPSA, TCEAL4, CCNB1IP1, RPLP0, RPL18A, RPS3, CLNS1A, IL18, AMD1, SERP1, H1-2, SEPTIN6, YWHAE, ATP5PO, CD34, RPL28, UBB, RPS21, BTF3, MAGED2, HMGA1, EGFL7, RPS11, RPS6, SSBP2, EIF3E, RPL30, RPS15A, SMIM24, RPS15, ESD, BCL11A, MZT2B, RPL7, RPS8, EBPL, ANXA1, ELMO1, RPL41, HLA-DRB1, MAP7, NDUFS4, ATP5F1D

Column: gutjnl-74-6-s004.xlsx-blood-Unnamed_23
Genes (189): ATP5MC2, NASP, EIF3K, MT-ND4, LGALS1, SEPTIN6, PDCD4, IRF2BP2, CBX3, CDK6, TXN, RPS11, SLC25A5, NPM1, NRIP1, ANKRD28, SUMO2, RPS10, RPL22L1, RPL14, RPL3, MSI2, NDUFC2, SF3B6, SEC61B, RPL18A, EIF3A, RTRAF, ATP5PO, RPS8, CCT2, ERH, EEF1B2, RPS3, RPL15, MT-CO2, BST2, HMGN3, OSTC, RPL12, ZFP36L2, ATP5MC3, MGST1, AMD1, RPL11, RPS27A, PPIB, MYB, SRSF5, CAT, RPS13, ARID1B, NDUFA13, CHD9, TFDP2, SMC4, BPI, SRGN, HNRNPR, CLNS1A, LEPROT, LRRC75A, KRTCAP2, HMGB1, UQCRH, RAN, NME1, RPL27A, LDHB, RPL10A, SOX4, IQGAP2, RPS23, ESD, ZNF22, HINT1, EIF3M, MT-ATP6, RPS12, NUCB2, EEF1G, RPL24, HSP90AB1, ATP5F1C, TAF1D, BCL11A, PNN, ETFB, ENO1, RPL5, RPS7, TALDO1, FABP5, FAU, BTF3, MS4A3, CENPF, RPL7, MGST2, PSMA4, DDX17, MACROH2A1, RPL32, RPS24, SNRPE, PCLAF, LARS1, PABPN1, SPN, ATP8B4, PRDX1, PDZD8, GSTP1, MRPL51, RPL7A, MPO, NUCLEOLIN, ATP5PF, SET, MAT2A, SLC40A1, H1-3, SSB, RPL17, RPLP0, CTSG, RACK1, SERPINB6, RPL29, GTF2A2, TENT5A, HSPD1, MAP7, XAF1, RPS26, HNRNPA1, RPS6, HNRNPH1, PRDX6, DEFA4, MT-CYB, TAGLN2, FUT1, RPS3A, TPI1, MT-CO3, SNRPD1, SERPINB1, RPS18, MSRB3, HSP90AA1, RPS17, SEC11A, RPS9, EIF3E, PSMA6, RPL28, VAMP8, SSBP1, STMN1, RPS5, GTF2I, H2AZ1, UBB, RPLP1, RPS4X, IL1B, DYNLL1, NACA, GAPDH, NKTR, RPL19, SMIM24, PNISR, COX4I1, RPL26, ANXA1, LUC7L3, PSMB1, TMEM14C, PPIA, TUBA1B, H4C3, H3-3B, H1-4, CUTA, TUBB, KDM5B, FAM117A

Column: gutjnl-74-6-s004.xlsx-blood-Unnamed_24
Genes (425): GCA, LIN7A, CCNL1, ANXA3, MYL12B, LAMP2, MKNK1, ATP6V0D1, F5, TUBB, LITAF, LRRFIP1, HCK, CCPG1, H2AZ2, CD82, LST1, MMP8, CKLF, ASAP1, GLUL, GBA1, ERLIN1, CEACAM1, RIPOR2, CTSG, H4C3, INTS6, CLEC4D, TENT5A, MCEMP1, LBR, RPN2, PDZD8, FOS, CXCR1, NABP1, MMP9, PFKFB3, MAP2K3, RAC2, HNRNPU, ACTR3, LAPTM5, CSGALNACT2, HNRNPAB, PSMB3, RBPJ, MYADM, RALB, RAB7A, HMGN2, LDHA, FCGR1A, CPPED1, DOK3, VSTM1, JAML, SMC4, CREB5, MARCKS, KPNB1, ANXA1, CCND3, CYSTM1, SLC40A1, FGR, CENPF, VRK1, PPP1R12A, STAT5B, HMGB2, CD55, FRAT2, IRAK3, ABCA13, COTL1, NCF4, SOD2, P2RY13, SERPINB1, PPP1R15B, IQGAP1, ANP32A, FKBP5, CTNNB1, DEK, IFRD1, DUT, LAMTOR4, TNPO3, ROCK1, NAMPT, SLC25A37, MAPK14, CLK1, UGCG, RTN3, KDM5B, STOM, LPCAT2, BCL6, HSPA1A, ENTPD1, APMAP, ARLN, TSPAN2, AIF1, AIG1, ANXA11, KCNJ15, FAM53C, MSRB1, DDX3X, CYP4F3, COL17A1, UBL5, OTULINL, TOP2A, HP, H3-3B, H2AZ1, RBMS1, DYSF, FCGR3B, DEFA3, S100A8, ACSL1, TLR2, CMTM2, KPNA4, H1-5, PLP2, MBOAT2, TRIB1, FTL, RHOA, ATOX1, S100A12, NIBAN1, STX3, ANKRD28, LPGAT1, LYN, VNN1, S100A6, ACTN1, MTDH, JUN, VASP, PCLAF, HDGF, SUCNR1, MGAM, NFKBIA, DHRS9, ATF4, ARG1, VAPA, ACTR2, RNF149, MXD1, CEACAM8, S100A4, CHMP2A, VNN2, IER3, SH3GLB1, SAMSN1, GNG10, TMEM154, BCL2A1, FLOT1, AGTRAP, MYL6, NFKBIZ, ZNF281, FCGR2A, CEACAM6, BRCA1, BASP1, TKT, RNF10, SLPI, MYB, HNRNPA2B1, ORAI2, DUSP1, GADD45A, PKM, ATP6AP1, FAR1, MS4A4A, SERPINA1, ANP32E, RAB13, S100P, SRSF2, H1-3, GLIPR2, STMN1, CLSPN, SORL1, RPL22L1, CKAP4, ARRB2, CR1, IL17RA, ARHGDIB, ATP2A3, SMCHD1, MCL1, AGFG1, LYST, NQO2, GSN, ADGRE2, PHC2, SMAP2, FNDC3B, EIF4A1, B4GALT5, KLF7, FCER1G, IER2, SRGN, PLK3, PRDM2, PYGL, ADGRE5, RNASE2, CD63, BST1, NOP10, BAZ1A, METTL9, UBE2D1, JAK3, IRS2, CITED2, PGD, CD59, KIF1B, DEFA1, IFITM3, PSTPIP2, SPN, GYG1, CORO2A, RRM1, NCF2, CDA, ADGRG3, HIF1A, CALM1, FPR2, PROK2, SERPINB10, SRPK1, SLC11A1, PTEN, HMGB1, NUMB, RNF13, TNFAIP3, DICER1, ASPH, TUBA1B, FOSB, CANX, ZFP36, HNRNPH1, PGS1, C5AR1, ARPC3, ANP32B, CDCA7L, SAT1, RHOG, CLIC1, TALDO1, NAIP, EXOC6, HYCC2, ALPL, HSPA1B, RAC1, HSP90AA1, DEFA1B, IFT57, MROH6, GPSM3, GPI, ABHD5, SLA, EMB, MCM7, NSD2, FUT4, APP, LY96, IL18R1, RGL4, MKI67, PPP1R15A, WSB1, LAIR1, MNDA, CSF3R, ATP1A1, FLOT2, GLRX, HSPA5, FPR1, RHOB, CEBPB, TPM3, CEACAM3, RAB27A, UBC, NFE2, GAPDH, TREM1, MPO, CAP1, MS4A3, IL1R2, MYO1F, DEFA4, ARPC5, VSIR, TXN, SLC15A4, RNF24, SERF2, LAT2, AQP9, DENND3, SVIL, LILRB3, MMP25, USP10, P4HB, CPD, UBE2D3, ATP8B4, LRG1, PLAUR, FOLR3, ENO1, NFIL3, SYK, KCNE1, TAGLN2, LILRA5, BOD1L1, SDCBP, FYB1, ITGAX, IFITM2, PCNA, ALOX5AP, CFLAR, SQOR, ACTB, CD24, TIMP1, SKAP2, BPI, CSF2RB, LCP1, CXCR2, MACROH2A1, PADI4, LRRK2, VAT1, GMFG, NUCB2, ADM, EVI2B, PFKFB2, PLAC8, FAR2, PRR13, TRA2B, MSL1, GNAI3, CLEC4E, PSMB7, DOCK5, S100A11, RNASET2, RRAGD, IGSF6, IDI1, NUSAP1, TSC22D3, DNAJB1, TMEM87A, PRDX5, TFRC, CLEC5A, KLF6, YWHAH, LIMK2, TIMP2, FFAR2, STEAP4, RAB31, RAB11FIP1, PIM1, CPEB4, H1-2, BLOC1S1, CD177, RRM2, LILRA2, CST7, CNN2, SLC2A3, PTK2B, MCTP2, DHFR, FAM107B, ATP11B

Column: gutjnl-74-6-s004.xlsx-blood-Unnamed_25
Genes (296): ABRACL, PSMB1, GZMK, NUCLEOLIN, PTTG1, HSP90AA1, SSBP1, CUTA, NUDT1, MSN, SEPTIN7, MYL12A, ATP5MC2, NKG7, CYCS, SRP19, SEM1, PSMA3, RPS10, CCDC167, RPL5, SLFN5, SUB1, SRP14, KLRF1, RAN, TOMM6, SNRPE, TRMT112, NDUFV2, SNRPB, FAU, RPA3, GTF2A2, SAMD3, RPLP0, NASP, PSMB3, GNLY, PPIB, C19orf53, NDUFC2, CCT2, XRCC5, RPL36AL, SEPTIN6, TXNDC17, BTF3, CCT3, STMN1, HIGD2A, MRPL51, ID2, UQCRH, NUCB2, PSMB2, WDR83OS, RPS26, SSR2, RAC2, UQCR10, MRPS23, MT-CO1, RPS9, CD52, DAD1, PSMB6, COXFA4, SF3B6, IL2RB, SUMO1, OSTF1, IL32, LDHA, COX4I1, BANF1, RTRAF, GZMA, RPL24, NEDD8, TOMM5, SNRPB2, ATP5MF, SELENOW, CD53, ANXA2, GAPDH, RPL23A, COX6A1, TAGLN2, GMFG, HMGB2, PSMA6, EBP, UFC1, RPL22L1, EIF3I, PSME2, EIF3K, MYL12B, JPT1, RPS27A, SNRPF, TRAPPC1, DBI, SUMO2, ATP5F1C, POLR2J, HSPE1, SNRPD2, RPS24, CDC42, RPS4X, CIAO2B, MRPL13, MRPL22, GSTP1, EIF4A1, ENSA, UBL5, FCER1G, DYNLL1, BST2, COX6C, PPIA, CHMP2A, UBE2L3, GZMH, SH3BGRL3, SNRPC, UBB, RPS3, TMEM59, NPM1, OSTC, TMSB4X, RPL35, NME1, NDUFA2, MT-ND5, HSP90AB1, NOP10, CD63, LAMTOR5, MT-CYB, PRF1, SNRPG, RPS15A, RPS5, BUD31, CCL4, PSMA4, ACTG1, ERH, PSMA5, MT-ATP6, RPL17, RPS18, RPL29, HMGB1, IL2RG, CTSW, PRDX5, LSM5, H1-2, RPL26, GIMAP4, KLRB1, TBCA, TMA7, CTSC, SLC25A5, HSP90B1, SERF2, CCDC28B, COX7C, RPLP1, SEC11A, POLR2K, SNRPD3, RHOC, TYROBP, HINT1, PSMB8, FDPS, KRTCAP2, CFL1, HMGN3, RPS27L, APOBEC3G, SEC61B, UQCRQ, DCTN3, FXYD5, MT-CO3, NDUFA12, RPL3, VAMP8, ACP1, SSR4, ARPC3, COX6B1, ATP5PB, NCAM1, S100A4, LGALS1, ENO1, MT2A, PSMA2, CKLF, TUBB, NDUFB2, GZMB, COX7B, RPL15, SF3B5, H2AZ1, B2M, H1-4, POLR2F, S100A10, OCIAD2, NSMCE1, RPL10A, SAP18, ZC3H15, IFITM2, ATP5MC3, CLIC1, CCT5, KLRC1, PARK7, TMSB10, CD9, MICOS10, MT-CO2, NDUFA13, SEC61G, ACAA2, TUBA1B, RPS19, TXN, ATP5MC1, LSM3, HNRNPA2B1, BUB3, PLAAT4, XCL2, SNU13, SRSF3, ATP5PO, NDUFA7, CLEC2B, NCR3, POLR2L, MRPL54, RPL14, RBM8A, RACK1, IFT25, NDUFB4, PSMB9, SPCS2, RPS7, POMP, SKA2, RPSA, H1-3, NDUFB8, RPL7A, ATP6V1F, HOPX, LYAR, CBX3, S100A11, SNRPD1, MRPL21, SRSF7, PSME1, H3-3B, NACA, ATP5MG, NHP2, MRPL18, KLRK1, TPI1, KLRD1, IFITM3, COX7A2, MRPL36, RPL19, ATP5PF, PPP1R7, FABP5, ISG20, CAPG

Column: gutjnl-74-6-s004.xlsx-blood-Unnamed_26
Genes (152): TMA7, RPL23, CD69, RPL34, EEF1G, RPS13, MYL12A, S100A4, RPL21, RPL22, COX4I1, IL32, TRAT1, C19orf53, COX7C, RPS9, RPL15, EIF3K, ATP5MG, RPS19, RPS10, RPL6, SNRPD2, RPL30, RPS27A, RPS20, RPL5, COMMD6, ANAPC16, RPL9, HNRNPA1, RPL36A, EIF3E, IL7R, SOD1, GSTK1, PSME2, RPS7, RPL29, RPL31, RPL24, RPL36AL, RPL23A, RPL12, NCOR2, RPL26, TOMM6, RPSA, LDHB, H1-3, SNRPF, H1-2, RPL35A, CD2, CXCR4, RPS17, RPL19, RPS4X, ATP5PO, NPM1, PFDN5, RPS3A, B2M, BTF3, HSP90AB1, MT-CO1, CD3D, PPIB, RPL10, RPL41, RPL36, CD48, RPS8, TPT1, SNU13, DDX5, RPS16, RPS12, RPL35, RPL4, RPL27, RPL37, TRMT112, RPS26, HSPA8, COXFA4, UBA52, RPS25, RPLP0, EEF1B2, EIF3H, RPL11, FAU, CD3E, UQCRB, RPL17, RPL7A, ARID5B, RPS6, PLAAT4, MYL12B, BIRC3, RPL39, EEF1A1, RAN, RPL38, RPL14, RPS27, PRDM1, COX6C, RPS29, ARL6IP5, RPL3, TXNIP, RPL10A, RPS27L, RPS5, TMSB10, OXNAD1, PRDX1, CYTIP, UBC, RPS3, ARHGAP15, CD3G, LPAR6, RPL7, RPS24, HINT1, CD52, RPS18, RPL32, UXT, EIF4A2, RPS23, SSR2, ITK, PLCG2, NACA, TOMM7, GIMAP7, RPL27A, RPS11, RPS14, TRIM22, RPS15A, RPS21, RACK1, NDUFA12, BCL2, RPL37A, RPL13A

Column: gutjnl-74-6-s004.xlsx-blood-_CD34-Unnamed_1
Genes (102): HLA-DRA, CD37, PTPRC, RPL28, LGALS1, PFDN5, IFITM3, PSME1, MPHOSPH8, ARPC3, RPS5, RPLP1, NAP1L1, RPL19, DYNLL1, CALCOCO2, LUC7L3, BST2, SMIM24, TALDO1, CLEC2B, HINT1, ORMDL1, RPL14, ITM2A, RACK1, S100A10, MSI2, SEPTIN7, TMEM59, ATP6V1G1, ARHGDIB, ARL6IP5, RPL18A, RPL29, MT-CYB, RPS3, TIMP1, CD52, IL1B, EVI2B, XAF1, SRSF5, SELL, CD9, HLA-DPB1, BTF3, IFI16, B2M, CD53, CDC42, RPS4X, VAMP8, ETFB, MYL12B, S100A11, ATP5PO, HLA-DRB5, UBB, RPL15, RPS9, SEPTIN6, IFI44L, PLP2, SAMD9L, PNISR, CLIC1, GMFG, ODF2L, NACA, RPS16, MT-ATP6, TAGLN2, RBM39, GLIPR1, N4BP2L2, ESD, GTF2A2, CALM2, HLA-DMA, SUMO2, HOPX, TPT1, TYROBP, SSBP2, CD34, SH3BGRL3, MYL12A, EIF1, CFL1, RPL10A, NRIP1, OCIAD2, RPS10, S100A4, RPS18, TRAPPC1, VAMP5, CD74, PSMB8, FXYD5, PSMB9
